Paper: PMC6982409 (part 1 of 2)
Source: Rummagene, which extracts columns of genes from supplementary tables. Genes are given as human symbols even where the study used another organism, and not in the table's order.

Column: peerj-08-8371-s007.xlsx-Table_S6-Unnamed_8
Caption: ascribed to “biological processes”, 21 to “cellular components” and 6 to “molecular function” category (**Table S6**)  Functional enrichment analysis of differentially expressed genes (DEGs) identified in AhR knock-down porcine granulosa cells after 3, 12 or 24 h of 2,3,7,8-tetrachlorodibenzo-p-dioxin (TCDD) treatment  Click here for additional data file
Genes (18): PDE4B, FOXM1, BUB1B, NCAPG, PML, GTSE1, FBXO5, E2F7, ADAR, CDC20, RHNO1, RAD51AP1, TTK, NR4A3, SOX5, PIF1, GAS2L3, CENPS

Column: peerj-08-8371-s007.xlsx-Table_S6-Unnamed_9
Genes (25): CENPS, PML, FOXM1, GEN1, FBXO5, RHNO1, DLGAP5, CD274, SGO1, BUB1B, SOX5, PDE4B, GAS2L3, RSAD2, CDC20, TNFAIP3, HJURP, HMGB2, MCM4, RAD51AP1, NCAPG, E2F7, E2F1, TTK, KIF11

Column: peerj-08-8371-s007.xlsx-Table_S6-Unnamed_10
Genes (38): ADAR, CDC45, ABCA1, CDC20, PLK1, GEN1, ONECUT2, FBXO5, NEK2, PADI1, NCAPG, S100A9, SFRP2, PRDM1, PML, RHNO1, IL1A, TTK, SGO1, FOXM1, DLGAP5, CDKN2C, OAS2, TNFAIP3, SACK1D, PIF1, BUB1B, MCM4, CENPS, HELLS, PDE4B, TCF19, HMGB2, CDC6, RAD51AP1, SPDL1, CD274, E2F7

Column: peerj-08-8371-s007.xlsx-Table_S6-Unnamed_11
Genes (45): MCM4, FOXM1, CCNB2, HMGB2, CDC6, CENPE, CDKN2C, BUB1B, PTGIS, NR4A3, TNFAIP3, MCM2, CENPS, CDCA5, DNA2, CDC20, IL1A, BBS7, PIF1, GEN1, TTK, ABCA1, PEG3, HMGN2, PDE4B, ACTA2, E2F7, TCF19, PLK1, PRDM1, E2F1, PML, KIF20B, E2F8, CDC45, GAS2L3, NCAPG, SGO1, FBXO5, SPDL1, AURKB, SACK1D, ONECUT2, PADI1, HJURP

Column: peerj-08-8371-s007.xlsx-Table_S6-Unnamed_12
Genes (48): IL1A, ONECUT2, NR4A3, STMN1, E2F7, ABCA1, CCNB2, PML, GEN1, CDKN2C, SOX9, GAS2L3, TCF19, PDGFA, KIF11, PLK1, ARID5B, CENPA, SACK1D, PADI1, DNA2, TNFAIP3, NEK2, MCM2, NCAPG, ADAR, HMGN2, TTK, BUB1B, CDC45, FBXO5, CDC20, RSAD2, IFIT2, DYNC1I1, PEG3, CENPS, CDC6, HELLS, CCNB1, CXCL8, SETX, MCM4, KIF20B, E2F1, PRDM1, SMC4, CENPE

Column: peerj-08-8371-s007.xlsx-Table_S6-Unnamed_13
Genes (61): KIF20B, DLGAP5, HMGB2, EXO1, MX2, IL1A, FBXO5, CCN4, CCNB2, GEN1, RMI2, TTK, CD274, SPDL1, HMGN2, NEK2, SMC4, MAD2L1, ONECUT2, PIF1, MCM4, RSAD2, NCAPG, BUB1B, TOP2A, AURKB, E2F1, MAPK4, CDC6, SETX, PRDM1, PML, PLK1, KIF11, CDC45, E2F7, TCF19, TNFAIP3, NR4A2, NR4A3, MCM2, S100A9, ADAR, BBS7, CDKN2C, CDC20, TLR2, SFRP2, LRRTM4, SGO1, CENPS, ABCA1, CCNB1, MKI67, SACK1D, CENPA, CDCA5, MCM7, HELLS, GDAP1, PEG3

Column: peerj-08-8371-s007.xlsx-Table_S6-Unnamed_14
Genes (57): HMGN2, PLK1, DLGAP5, GDAP1, PEG3, CDC45, ANKRD1, CDKN2C, FBXO5, RSAD2, NEK2, E2F8, ABCA1, DNA2, PDE4B, DYNC1I1, KIF20B, AURKB, E2F1, TNFAIP3, NCAPG, ONECUT2, HMGB2, CENPE, GEN1, PML, ADAR, MCM2, CDC20, CXCL8, KIF11, BIRC5, NR4A3, HJURP, IRF7, CCNB1, SETX, CENPS, NOCT, CDCA5, RMI2, HES1, PRDM1, ITPKA, KIF15, SQSTM1, MAD2L1, S100A9, TTK, CCNB2, IL1A, TCF19, ASF1B, STX11, PIF1, BUB1B, PTGIS

Column: peerj-08-8371-s007.xlsx-Table_S6-Unnamed_15
Genes (61): CENPE, SLC7A2, PEG3, PIF1, PRDM1, GEN1, IRF1, RHCG, CCR7, CXCL8, FBXO5, KIF20B, ADAR, NFIL3, KIF11, ONECUT2, PDE4B, SMC4, CENPS, S100A9, HMGB2, UHRF1, BBS7, PLK1, CDC45, AURKB, CCL3L1, CDC20, NCAPG, MX2, CDC6, E2F1, ABCA1, DNA2, SGO1, NR4A3, HJURP, MCM4, TTK, DTL, CD274, ANKRD1, NEK2, SH3PXD2B, CCNB3, BUB1B, TNFAIP3, MCM2, MAD2L1, PCLAF, DLGAP5, PDGFA, SACK1D, TOP2A, CCNB1, SETX, CCNB2, TFAP2C, HLX, TRIM21, ADRA2A

Column: peerj-08-8371-s007.xlsx-Table_S6-Unnamed_16
Genes (63): BUB1B, SMC4, SOD2, MCM7, PCLAF, SLC7A2, PRDM1, ARID5B, ADAR, MKI67, LRRTM4, FBXO5, CENPA, CDC45, NCAPG, S100A9, PADI1, BBS7, SOX9, E2F8, SETX, BIRC5, SACK1D, CENPE, PTGIS, HJURP, GEN1, TOP2A, ONECUT2, PDE4B, DHX58, CCL3L1, SPDL1, CCNB2, CDC6, TLR2, NR4A1, NUCKS1, MCM4, TTK, DNA2, ANKRD1, NEK2, KIF20B, CDC20, KIF11, CDCA5, TFAP2C, KCNIP3, HMGB2, CCNB1, NR1D1, CCR7, NR4A3, IFIH1, HELLS, PIF1, TNFAIP3, CENPS, E2F1, ABCA1, PML, DYNC1I1

Column: peerj-08-8371-s007.xlsx-Table_S6-Unnamed_17
Genes (64): DHX58, SQSTM1, PRDM1, SGO1, GEN1, CDCA5, MAD2L1, NR4A3, MCM3, KIF11, NR1D1, PLK1, XRCC2, FBXO5, E2F1, TFAP2C, CCNB2, NCAPG, NR4A2, CDKN2C, TOP2A, RASL11B, ARID5A, ONECUT2, ANKRD1, IL1A, DNA2, HMGB2, PCLAF, ABCA1, MCM4, PADI1, SACK1D, PIF1, NOCT, PDGFA, ANLN, ASF1B, CENPA, TTK, IFIT2, S100A9, CDC6, ZC3H12A, SPDL1, CDC45, PLEKHA4, SLC7A2, KIF20B, CCL3L1, CENPE, BBS7, HES1, CCNB3, NEK2, BUB1B, BCL2L11, PTGIS, KCNIP3, TNFAIP3, ADAR, PASK, BIRC5, SETX

Column: peerj-08-8371-s007.xlsx-Table_S6-Unnamed_18
Genes (68): MCM4, POLE, ARG1, SETX, NFIL3, KCNIP3, E2F1, GDF6, ABCA1, SPDL1, SMC4, ZC3H12A, ADAR, CDC20, SGO1, S100A9, CCNB2, KIF11, GEN1, ANKRD1, HJURP, CREBRF, CCNB3, CXCL8, NUCKS1, ONECUT2, RSAD2, MCM2, PTAFR, MKI67, BIRC5, NEK2, AURKB, NOCT, BCL2L11, TTK, PLK1, NPY, KIF20B, CDC6, CENPE, BUB1B, TFAP2C, MAPK4, PCLAF, RMI2, CD274, HMGN2, ARID5A, KCNC4, TRIB1, IL1A, CDC45, NR4A2, PEG3, SFRP2, MCM7, CDCA5, PRDM1, HMGB2, PPL, SACK1D, CCNB1, PDGFA, OAS2, BBS7, NR4A3, TRIM21

Column: peerj-08-8371-s007.xlsx-Table_S6-Unnamed_19
Genes (65): KIF20B, SETX, ADAR, GDAP1, CDKN2C, PTGIS, SEMA4D, ZC3H12A, SACK1D, LRRTM4, CSF2, MIS18A, TLR2, JAKMIP3, MCM4, SMC4, ACTA2, NR1D1, PPP2R2C, SGO1, CDC6, CCNB2, CD274, IL1A, HELLS, CREBRF, MAPK4, DHX58, E2F1, CENPS, MAD2L1, CCR7, PTAFR, TRIB1, PRDM1, ONECUT2, S100A9, DNA2, SOX9, BUB1B, ABCA1, CDC45, STMN1, AURKB, NR4A3, MKI67, FBXO5, GEN1, PLK1, DYNC1I1, HMGB2, RSAD2, PIF1, TOP2A, MCM2, CENPE, ARID5A, NCAPG, KCNIP3, CDCA5, E2F8, SFRP2, CCNB1, PDGFA, SLC7A2

Column: peerj-08-8371-s007.xlsx-Table_S6-Unnamed_20
Genes (67): ARID5A, S100A9, CDC45, PBK, UHRF1, CCNB2, KIF20B, NR1D1, PADI1, EXO1, ZC3H12A, TFAP2C, KCNIP3, IL1A, KIF11, ADAR, TOP2A, MST1R, E2F8, SOX9, NFIL3, BUB1B, CCNB1, PIF1, SPDL1, NCAPG, CCL3L1, SACK1D, LRRTM4, DNA2, PPIF, SFRP2, PTGIS, E2F1, CDCA5, ABCA1, HTR2A, CXCL8, SETX, NR4A3, HMGB2, MAD2L1, MCM2, POLQ, EDNRA, GDAP1, SPC24, NEK2, TNFAIP3, CDC20, CCNB3, CENPE, IFIT2, XRCC2, GEN1, PLK1, BBS7, ONECUT2, MCM3, CDC6, TRIB1, MCM4, SMC4, MKI67, SEMA4D, RSAD2, TLR2

Column: peerj-08-8371-s007.xlsx-Table_S6-Unnamed_21
Genes (72): CDC45, LRRTM4, PADI2, MCM7, CENPE, ANG, SMOX, ASF1B, CCNB1, HELLS, RSAD2, E2F1, ISG15, ARID5A, PPIF, RMI2, UHRF1, SETX, ARID5B, FBXO5, TFAP2C, PTGIS, KIF11, KCNIP3, TLR2, CCR7, MX2, CCL3L1, BIRC5, BBS7, DNA2, ZC3H12A, TRIB1, RASL11B, NR4A3, PDGFA, CCDC8, AURKB, SFRP2, CCNB2, HMGB2, S100A9, SEMA4D, MAD2L1, IFIT2, HJURP, NEK2, CDCA5, XRCC2, PIF1, IL1A, ANKRD1, NCAPG2, ABCA1, HMGN2, TRIP13, NFIL3, MCM4, KNTC1, PLK1, CDCA8, TRIM21, TREX1, PCLAF, BUB1B, SPDL1, CCNB3, PRDM1, KIF20B, STMN1, PER1, PBK

Column: peerj-08-8371-s007.xlsx-Table_S6-Unnamed_22
Genes (68): CDCA5, CENPE, LRRTM4, DTX3L, BBS7, SACK1D, SFRP2, ASF1B, IFIT2, IRS2, PTGIS, CD274, ABCA1, TTK, NFIL3, NR4A3, CDC45, EDN1, IRF1, RASL11B, SETX, PDGFA, SMOX, MKI67, HMGB2, GEN1, E2F8, PBK, PDE4B, TNFAIP3, PPIF, TRIB1, PLK1, CCNB1, TFAP2C, SOD2, MCM7, ARID5A, BIRC5, TRIP13, MX2, ZFAND2A, CDC6, ADAR, AURKB, MAD2L1, MCM4, KCNIP3, NLRC5, SLC7A2, DNA2, E2F1, SGO1, CENPA, ABL2, MCM2, CCL3L1, KNTC1, IRF7, CXCL8, HELLS, BUB1B, BCL2L11, POLE, ANKRD1, KIF11, S100A9, IL1A

Column: peerj-08-8371-s007.xlsx-Table_S6-Unnamed_23
Genes (61): ARG1, ZBP1, ACTA2, PDGFA, CCDC8, IRF1, ADAR, IL1A, GEN1, EDN1, NFIL3, TOP2A, CDC45, ISG15, ARID5A, CXCL8, HELLS, CCNB1, AURKB, NR4A3, SACK1D, DNA2, ARID5B, DLGAP5, BIRC5, MAPK4, MCM3, ABCA1, ZFAND2A, HMGB2, KCNIP3, CDKN2C, MAD2L1, TLR2, PTCH1, KNTC1, MCM2, E2F1, SGO1, PLK1, RSAD2, PER1, SETX, IRF7, NCAPG, CDCA8, KIF15, EDNRA, BBS7, BCL2L11, LRRTM4, NEK2, CENPE, CDCA5, SEMA4D, NUCKS1, TFAP2C, ANKRD1, PADI2, MIS18A, SPDL1

Column: peerj-08-8371-s007.xlsx-Table_S6-Unnamed_24
Genes (62): IL1A, AURKB, SACK1D, HMGB2, MAD2L1, KIF20B, PBK, CDC6, PTCH1, KIF15, GEN1, ADAR, CSRNP1, CDC20, E2F8, HELLS, SEMA4D, MCM3, ARID5B, EDN1, CXCL8, E2F1, SMC4, PLK1, DLL1, KCNIP3, NEK2, RASL11B, EXO1, IRF1, ARID5A, TFAP2C, SPDL1, ZFAND2A, ABCA1, SGO1, PTGIS, POLE, BIRC5, SFRP2, SPC24, TRIM21, ADRA2A, S100A9, SETX, RMI2, PDGFA, CENPA, NOCT, CENPE, MCM2, ANKRD1, NCAPG, ONECUT2, PRDM1, LRRTM4, NR1D1, CDCA8, CDC45, MCM4, DTL, CCNB1

Column: peerj-08-8371-s007.xlsx-Table_S6-Unnamed_25
Genes (60): MCM4, KCNIP3, MAD2L1, SPDL1, PLEKHA7, PLK1, IFIH1, DTX3L, ADAR, OAS2, PIF1, CASP14, ABL2, HMGB2, PTGIS, CXCL8, S100A9, NUCKS1, TLR2, FBXO5, E2F8, NFIL3, MIS18A, CCNB1, ZC3H12A, BBS7, PBK, KIF11, LRRTM4, WNT7B, DNA2, SEMA4D, CCN4, MKI67, AURKB, NEK2, GEN1, EXO1, CENPE, E2F1, MAPK4, ARID5B, GDAP1, TREX1, MCM2, IL1A, HELLS, BIRC5, SETX, KNTC1, ATF3, SFRP2, ARID5A, TFAP2C, IRF7, RSAD2, UHRF1, CDCA5, TOP2A, PDGFA

Column: peerj-08-8371-s007.xlsx-Table_S6-Unnamed_26
Genes (67): IL1A, NFIL3, SPDL1, CDC45, BUB1B, EDNRA, RASL11B, SGO1, TLR2, ADAR, E2F1, ONECUT2, NR1D1, PPIF, CCL20, IFIT2, TUBB4A, GEN1, CDCA8, ARID5A, MKI67, DIAPH3, XRCC2, CENPA, ADRA2A, NUCKS1, TOP2A, CCNB1, UHRF1, KCNIP3, OAS2, CD34, BBS7, AURKB, HES1, TFAP2C, BIRC5, CCNB3, DTX3L, HMGB2, TRIB1, PADI2, PCLAF, CASP14, CDCA5, KIF20B, NPY, MCM4, DYRK3, PBK, IRF1, PPP2R2C, S100A9, E2F8, SFRP2, POLE, MAD2L1, STX11, SMC4, TREX1, RSAD2, PDGFA, PLK1, SACK1D, CCN4, CENPE, ANKRD1

Column: peerj-08-8371-s007.xlsx-Table_S6-Unnamed_27
Genes (62): ANKRD1, ADRA2A, NR4A2, CENPA, TLR2, SEMA4D, CDCA5, MAD2L1, MCM3, IRF1, KIF15, PLK1, ISG15, ADAR, PIF1, SQSTM1, PTCH1, DLGAP5, ACTA2, IL1A, SFRP2, DYRK3, GDAP1, TNFAIP3, BIRC5, PLEKHA7, CREBRF, CCNB2, NCAPG, PPIF, ASF1B, ARID5B, EDN1, SPDL1, PDGFA, POLE, DHX58, SACK1D, MKI67, CDCA8, ZC3H12A, CDC45, AURKB, CCDC8, KIF11, PTGIS, CXCL8, BBS7, ARID5A, E2F1, HELLS, PBK, UHRF1, CCNB3, HMGB2, MCM2, CCNB1, GEN1, EDNRA, OAS2, LMNB1, ATF3

Column: peerj-08-8371-s007.xlsx-Table_S6-Unnamed_28
Genes (64): ANKRD1, SOX9, ADRA2A, PLK1, RSAD2, ARG1, SACK1D, CCNB2, CBLN1, NR4A3, ADAR, TFAP2C, MAD2L1, IL1A, IFIT2, TRIB1, OAS2, PTGIS, TRIP13, DYRK3, E2F8, TLR2, HELLS, ASF1B, NFIL3, BIRC5, CDCA5, IRF1, MKI67, BBS7, SLITRK2, TUBB4A, HMGB2, NR4A2, CCNB1, DYNC1I1, CREBRF, CCNB3, AURKB, EXO1, SLC7A2, ATF3, SEMA4D, PPIF, ARID5B, SQSTM1, CXCL8, DTX3L, MACROH2A2, EDN1, IFIH1, SMC4, DNA2, KCNIP3, ZFAND2A, MACROD1, UHRF1, WNT7B, CDC45, SFRP2, CCR7, ITPKA, KNTC1, MCM2

Column: peerj-08-8371-s007.xlsx-Table_S6-Unnamed_29
Genes (56): ATF3, TFAP2C, DTL, AURKB, SEMA4D, PTCH1, MACROH2A2, BIRC5, CCL3L1, NEK2, CREBRF, MCM7, POLQ, PTGIS, BUB1B, KCNIP3, ABCA1, IRF7, BBS7, TLR2, HMGB2, DUSP1, ASF1B, PRDM1, DHX58, SFRP2, PLK1, MAD2L1, CCR7, IRF1, SMOX, DYRK3, PBK, EDNRA, S100A9, PTAFR, CDCA5, PFKFB3, UHRF1, NFIL3, ARID5A, CCNB3, DNA2, CCNB1, KIF20B, CSRNP1, MX2, CDC45, PDGFA, ADRA2A, PPL, ANKRD1, CXCL8, IL1A, DYNC1I1, NR4A2

Column: peerj-08-8371-s007.xlsx-Table_S6-Unnamed_30
Genes (52): E2F8, TTK, XRCC2, CDCA5, DLGAP5, BIRC5, IRF1, TFAP2C, IRF7, HELLS, SETX, PLEKHA7, ANLN, DNA2, CCL3L1, NFIL3, MX2, MCM7, TLR2, CD274, PBK, ARID5A, SQSTM1, POLE, KIF11, NFKBIZ, DTL, PPIF, NEK2, SEMA4D, E2F1, ZFAND2A, PDGFA, DYRK3, NR1D1, SFRP2, KIF20B, AURKB, ATF3, CDC45, IL1A, HMGB2, BCL2L11, HJURP, SOX9, ARID5B, CCNB1, CCR7, GEN1, BBS7, NR4A2, SLC7A2

Column: peerj-08-8371-s007.xlsx-Table_S6-Unnamed_31
Genes (54): MCM4, KCNIP3, SFRP2, GEN1, DYNC1I1, CDCA8, PBK, TUBB4A, NR4A1, SOX9, ZFAND2A, CDC6, CCNB3, ANKRD1, DHX58, PDGFA, NR4A2, HES1, IFIH1, NEK2, EDNRA, DYRK3, IFIT2, E2F8, BATF2, HJURP, CDC45, ADRA2A, PPIF, ZC3H12A, KIF20B, NR4A3, UHRF1, CREBRF, MACROH2A2, IRF7, SEMA4D, ANLN, IRF1, HMGB2, CCNB1, PTGIS, IL1A, FBXO39, CCL3L1, TOP2A, PER1, SGO1, ARID5B, KIF11, E2F1, TLR2, RSAD2, DNA2

Column: peerj-08-8371-s007.xlsx-Table_S6-Unnamed_32
Genes (56): CCDC8, NFIL3, KIF20B, NOCT, MCM7, IRF1, SCARF1, NEK2, SGK1, IL1A, ARID5A, HMGB2, SETX, DNA2, MCM2, MAD2L1, MAPK4, CDC6, XRCC2, ARID5B, MX2, DTL, RSAD2, SACK1D, MIS18A, CCL3L1, TRIM21, RMI2, SFRP2, TFAP2C, KCNIP3, CDC45, TRIB1, ZFAND2A, EDNRA, ATF3, LMNB1, BBS7, ABCA1, E2F8, GEN1, TOP2A, PER1, SOX9, HELLS, SPC24, SMC4, ACTA2, NUCKS1, ANKRD1, SQSTM1, ADAR, CXCL8, CSF2, CCL20, EXO1

Column: peerj-08-8371-s007.xlsx-Table_S6-Unnamed_33
Genes (61): HELLS, CENPE, CCNB3, ARID5B, HJURP, PFKFB3, KCNIP3, NR1D1, MIS18A, PADI2, TREX1, PBK, GEN1, STMN1, TLR2, S100A9, PDGFA, ARID5A, TOP2A, KIF11, DYRK3, TRIP13, ONECUT2, HMGB2, PLK1, DNA2, PER1, DHX58, NEK2, UHRF1, SEMA4D, ANLN, BDKRB2, IRF7, IL1A, CCL3L1, BBS7, E2F8, KNTC1, SEMA3D, CDCA8, GDAP1, SETX, POLE, MYBL1, PPIF, CCR7, DYNC1I1, ACTA2, NCAPG, EDN1, PASK, RSAD2, NR4A2, CSF2, FBXO39, ANKRD1, EXO1, IRF1, BCL2L11, PTGIS

Column: peerj-08-8371-s007.xlsx-Table_S6-Unnamed_34
Genes (62): PFKFB3, NUCKS1, ANKRD1, NOCT, SPDL1, CCR7, CCN4, SQSTM1, HMGB2, MAD2L1, PASK, IFIH1, CDC45, ATF3, ADRA2A, PTCH1, IL1A, IRF1, DUSP1, ZC3H12A, TOP2A, GEN1, PPIF, KIF20B, PER1, TNFSF10, CENPA, SEMA4D, DTX3L, CCDC8, E2F1, MKI67, KCNIP3, MCM3, CDCA5, PLK1, MST1R, BBS7, PIK3R5, SESN2, SFRP2, TRIM21, FBXO39, SGO1, UHRF1, MCM4, NFIL3, IFIT2, PIF1, LRRTM4, EXO1, DTL, CXCL8, ARID5A, NUPR1, STMN1, HELLS, CDC6, DYRK3, EDN1, FOSB, PDGFA

Column: peerj-08-8371-s007.xlsx-Table_S6-Unnamed_35
Genes (52): TRIP13, SOX9, NOCT, CSRNP1, NUCKS1, BBS7, MCM2, IRF1, SACK1D, ZFAND2A, MACROH2A2, HELLS, SQSTM1, AURKB, OAS2, ATF3, PADI2, CCL3L1, TNFSF10, CENPA, GDF6, BIRC5, RMI2, GEN1, BCL2L11, CDCA5, STMN1, ANKRD1, E2F8, NR4A2, KNTC1, CCL20, MAD2L1, ADAR, ARID5A, TOP2A, SPDL1, SGO1, TLR2, KCNIP3, PTCH1, ADRA2A, KIF11, NEK2, NFIL3, ARID5B, DYNC1I1, PLK1, LRRTM4, PTAFR, HMGB2, CXCR4

Column: peerj-08-8371-s007.xlsx-Table_S6-Unnamed_36
Genes (50): TMOD1, AURKB, ANKRD1, ANLN, ATF3, XRCC2, IFIH1, CENPE, ADRA2A, EDN1, TLR2, NUCKS1, IRF1, HMGB2, PTGIS, CYP26A1, HES1, HELLS, MX2, DNA2, MKI67, BCL2L11, KCNH4, BDKRB2, CSF2, PASK, CCNB2, KNTC1, PLK1, SOX9, PER1, RSAD2, NR1D1, CDC45, SFRP2, MCM2, IRF7, BIRC5, MACROD1, S100A9, NFKBIZ, TGM2, LRRTM4, NLRC5, SGO1, NR4A2, SMC4, PTCH1, SEMA4D, ARID5A

Column: peerj-08-8371-s007.xlsx-Table_S6-Unnamed_37
Genes (57): SFRP2, BIRC5, SMOX, BBS7, CSRNP1, SESN2, CDC6, MAD2L1, IRF7, ARID5B, SCARF1, POLQ, CCL20, AURKB, RASL11B, DTX3L, TLR2, ADRA2A, CSF2, TRIM21, ISG15, ANKRD1, HELLS, HMGB2, CCL3L1, SMC4, KCNC4, MACROH2A2, NFIL3, GEN1, TGM2, DYRK3, DUSP1, PTCH1, CENPA, NUCKS1, BUB1B, CCNB1, IFIH1, EDNRA, NPY, PLK1, NR4A2, ZC3H12A, OAS2, FOXS1, SQSTM1, PADI2, TFAP2C, IL1A, SPDL1, E2F8, MCM3, PER1, CENPE, NEK2, HES1

Column: peerj-08-8371-s007.xlsx-Table_S6-Unnamed_38
Genes (53): IRF7, SGK1, CREBRF, AURKB, MCM3, CDC45, CXCL8, UHRF1, SFRP2, EDNRA, HMGB2, NR4A2, SEMA4D, NFKBIZ, ARID5A, PLK1, MACROH2A2, MX2, TLR2, MCM7, ATF3, ZBTB5, DNA2, SLC7A2, CD274, PTCH1, STMN1, TOP2A, DTL, ADRA2A, BIRC5, ANLN, NPY, HES1, NR1D1, SOX9, PDGFA, IRF1, ABL2, DEPDC1, CCDC8, PASK, TRIB1, SPDL1, BBS7, NOCT, E2F8, SESN2, DTX3L, CSF2, CCL20, E2F1, HELLS

Column: peerj-08-8371-s007.xlsx-Table_S6-Unnamed_39
Genes (55): CCNB3, DTL, ATF3, ANKRD1, DEPDC1, BBS7, ARID5B, MACROH2A2, OAS2, AURKB, SH3PXD2B, E2F8, CCNB1, UHRF1, PADI2, MX2, DUSP16, ACTA2, SEMA4D, NCAPG2, CCL20, SFRP2, NEK2, KCNH4, NR4A3, SQSTM1, NR1D1, LRRTM4, PLK1, SESN2, NFKBIZ, EDN1, NFIL3, EDNRA, E2F1, SOX9, STMN1, TLR2, DHX58, XRCC2, ZFAND2A, CREBRF, MKI67, NR4A2, PPIF, CTNS, CSRNP1, MCM2, FOXS1, PTGIS, CENPE, TRIM21, ZC3H12A, SPDL1, NLRC5

Column: peerj-08-8371-s007.xlsx-Table_S6-Unnamed_40
Genes (58): DNA2, PLK1, MAD2L1, NFKBIZ, ABCA1, IRF7, SESN2, SOX9, CDCA5, CDC45, PER1, IRF1, AURKB, MX2, NFIL3, EDN1, POLE, DEPDC1, CDCA8, ISG15, FOXS1, ATF3, EDNRA, TFAP2C, BBS7, PTCH1, IFIT2, TOP2A, BDKRB2, ANKRD1, PIK3R5, IL1A, GEN1, SVIP, CERS4, DYRK3, HELLS, PADI2, CDC6, STMN1, HMGB2, DNAAF6, DLL1, CSF2, KIF20B, DEPDC1B, PASK, HLX, SACK1D, SEMA4D, CCR7, SQSTM1, HES1, CCL3L1, SFRP2, NEK2, DHX58, NLRC5

Column: peerj-08-8371-s007.xlsx-Table_S6-Unnamed_41
Genes (49): IRF7, ANKRD1, E2F8, CREBRF, NR4A2, BCL2L11, HES1, PTGIS, MCM7, SETX, ZBP1, POLQ, CCR7, NFIL3, BDKRB2, NLRC5, CDC45, CCNB3, CDC6, KCNIP3, PPIF, ABL2, TRIP13, ADRA2A, CCL3L1, IRF1, PTCH1, RSAD2, TOP2A, POLE, HELLS, HMGB2, MACROH2A2, ABTB2, DUSP1, PIK3R5, TRIM21, CCNB1, PLK1, FOXS1, ATF3, DLL1, EDNRA, BIRC5, CDCA5, AURKB, EDN1, BBS7, SEMA4D

Column: peerj-08-8371-s007.xlsx-Table_S6-Unnamed_42
Genes (51): DUSP1, CCL3L1, ARID5A, POLQ, ATF3, CCL20, SEMA4D, HELLS, SH3PXD2B, E2F8, HES1, BBS7, RMI2, MYBL1, DEPDC1, EDN1, HMGB2, SOX9, RASL11B, AURKB, IFIT2, MACROH2A2, PER1, SGK1, MACROD1, CSRNP1, NR1D1, PBK, NFIL3, NCAPG2, TFAP2C, IFIH1, ZBTB5, TRIM21, CCN4, TOP2A, ARID5B, OAS2, XRCC2, ADRA2A, CCDC8, CCNB1, DYRK3, DLL1, CD34, IRF1, PLK1, PTCH1, TMOD1, KIF11, UHRF1

Column: peerj-08-8371-s007.xlsx-Table_S6-Unnamed_43
Genes (54): UHRF1, POLE, TUBB4A, DEDD2, EXO1, NR1D1, SOX9, IRF7, RMI2, DEPDC1, HELLS, ZC3H12A, OAS2, NEK2, KIF20B, BDKRB2, LRRTM4, CCNB1, E2F8, MCM4, SEMA4D, NFKBIZ, HMGB2, NR4A2, ZBTB5, AURKB, RSAD2, CDC45, NFIL3, COLEC12, MCM7, CENPE, CXCL8, TNFSF10, SGK1, PER1, MMP3, XRCC2, SACK1G, ARID5B, BCL2L11, ATF3, DNA2, FOXS1, PDGFA, PBK, CCL20, CCL3L1, CREBRF, CSRNP1, MACROH2A2, MYH14, PASK, TRIM21

Column: peerj-08-8371-s007.xlsx-Table_S6-Unnamed_44
Genes (54): NFIL3, TRIB1, PBK, CCNB1, HES1, MCM2, NUPR1, NPY, ADAR, NUCKS1, UHRF1, EDN1, CREBRF, TLR2, NR4A2, SESN2, ATF3, XRCC2, DEDD2, IRF7, DEPDC1, CDCA5, SGO1, ASF1B, ZFAND2A, SPDL1, CDC45, NR1D1, HLX, DNA2, SACK1G, MCM3, SOX9, CSF2, HMGB2, DTL, DHX58, PER1, ID1, GEN1, IFIH1, SQSTM1, MST1R, CDCA8, MIS18A, ZBTB5, MCM7, NFKBIZ, FOXS1, ANKRD1, NR4A1, TREX1, BCL2L11, DUSP1

Column: peerj-08-8371-s007.xlsx-Table_S6-Unnamed_45
Genes (53): NR4A2, HELLS, MAFF, HMGB2, E2F8, NEK2, IRF7, SQSTM1, CCR7, TRIP13, BATF2, ARID5B, IRF1, CHAC1, NUCKS1, SFRP2, NR4A1, ADRA2A, HES1, NFKBIZ, MACROH2A2, FOXS1, MACROD1, PPIF, AMPD3, SPDL1, NOCT, CCDC8, MAD2L1, BBS7, BIRC5, ID1, DTX3L, SOX9, CDCA7, IFIH1, NR1D1, STMN1, AURKB, EDN1, ASF1B, KIF15, SOD2, IL1A, S100A9, PPP2R2C, CENPE, XRCC2, CCL20, ABL2, CDC45, DEPDC1B, CDCA8

Column: peerj-08-8371-s007.xlsx-Table_S6-Unnamed_46
Genes (55): MCM2, MCM7, PASK, DNA2, GDF6, CDC45, TOP2A, E2F1, CDCA8, TRIM21, MAD2L1, MACROH2A2, PLK1, CENPA, OAS2, ANLN, ACTA2, NOCT, PKMYT1, KCNIP3, DEPDC1B, BATF2, CSF2, IL1A, BIRC5, POLE, UHRF1, MIS18A, CCR7, SQSTM1, SCARF1, PER1, SVIP, CCNB1, CREBRF, STMN1, CCL3L1, ARID5B, CCL20, E2F8, NFKBIZ, MKI67, NEK2, CCN5, SPDL1, ZBTB5, EDN1, IRS2, NR4A1, DHX58, EXO1, NFIL3, ID1, IRF7, EDNRA

Column: peerj-08-8371-s007.xlsx-Table_S6-Unnamed_47
Genes (48): CCNB1, SOX9, MKI67, HES1, LMNB1, ATF3, DNA2, PPIF, XRCC2, UHRF1, TRIP13, NLRC5, POLE, KCNIP3, DEPDC1, ABL2, EDN1, MAD2L1, ZC3H12A, DUSP1, CDC45, NR1D1, ARID5A, ZBTB5, E2F8, CSRNP1, PLK1, DYRK3, BBS7, NOCT, MX2, IFIT2, KNTC1, TOP2A, SMC4, CXCL8, SPC24, SACK1D, PER1, CREBRF, PBK, SQSTM1, STMN1, CSF2, BDKRB2, CCL3L1, PTCH1, POLQ

Column: peerj-08-8371-s007.xlsx-Table_S6-Unnamed_48
Genes (51): DTL, SQSTM1, HJURP, CD34, NEK2, NLRC5, MIS18A, TLR2, ACTA2, CCDC8, HMGB2, SESN2, PER1, IRF7, ANKRD1, FOSB, IRS2, AURKB, ZBTB5, FOXS1, PPIF, BIRC5, PTGIS, LRRTM4, FBXO39, IRF1, SOX9, TNFSF10, CDCA8, ID1, CCR7, DLL1, ARID5B, PTCH1, SH3PXD2B, NR1D1, STMN1, PADI2, SEMA4D, MST1R, SLITRK2, CDC6, KIF20B, ABL2, PLK1, NFKBIZ, UHRF1, ARID5A, DUSP1, ASF1B, TREX1

Column: peerj-08-8371-s007.xlsx-Table_S6-Unnamed_49
Genes (46): ZC3H12A, MYH14, PER1, CDCA5, ID1, TNFSF10, SFRP2, MCM2, CCNB1, DNA2, HES1, SH3PXD2B, PADI2, MAD2L1, NEK2, IRF1, PTCH1, CBLN1, EDN1, MYBL1, CCDC8, ARID5B, DHX58, NFIL3, NUCKS1, SQSTM1, POLQ, OAS2, SOX9, IRF7, TOP2A, TRIM21, NR4A2, HELLS, GEN1, BDKRB2, CCR7, AURKB, IRS2, CCL3L1, ANKRD1, BCL2L11, BIRC5, TFAP2C, LRRTM4, POLE

Column: peerj-08-8371-s007.xlsx-Table_S6-Unnamed_50
Genes (48): PER1, CDC6, DHX58, DNA2, PPIF, CHAC1, DTX3L, NR1D1, MACROD1, AURKB, SACK1G, ADRA2A, DLL1, ZBP1, CYP26A1, TRIB1, HELLS, CCR7, PTCH1, NR4A2, RSAD2, EDN1, ATF3, GDF6, RMI2, CDCA5, BCL2L11, LMNB1, SLC18A1, NOCT, MAD2L1, CCL3L1, BBS7, ZC3H12A, BATF2, SESN2, TRIM21, XRCC2, WNT7B, ANG, IRF1, CDC45, MST1R, PKMYT1, NUCKS1, SPC24, GEN1, CDCA7

Column: peerj-08-8371-s007.xlsx-Table_S6-Unnamed_51
Genes (48): CDCA8, MCM3, MCM7, PPIF, CCL3L1, E2F8, TRIM21, RASL11B, ID1, PLK1, NOCT, PASK, SEMA4D, ATF3, CCR7, MAD2L1, BIRC5, EXO1, DTL, PDGFA, ZBTB5, TOP2A, MIS18A, DLL1, CDCA7, ACTA2, IRF1, NR4A1, AURKB, SQSTM1, PER1, HELLS, CSF2, CD34, BCL2L11, KNTC1, EDN1, CHAC1, SESN2, NFKBIZ, DUSP16, HES1, NUCKS1, CCNB1, DOK2, NEK2, ADRA2A, RSAD2

Column: peerj-08-8371-s007.xlsx-Table_S6-Unnamed_52
Genes (47): CREBRF, IRF7, ZFAND2A, BIRC5, NEK2, CCL3L1, BDKRB2, NLRC5, MYBL1, CENPE, NR4A1, KLF15, ADRA2A, CSRNP1, CSF2, MAFF, ZC3H12A, NR4A2, SESN2, PTAFR, TNFSF10, GDF6, RASL11B, NFIL3, TYMS, ATF3, IRF1, CENPA, PLK1, HES1, POLE, NR1D1, STMN1, PLEKHA7, TRIM21, CCNB1, ANKRD1, ARID5B, PER1, NUPR1, PBK, HLX, PASK, XRCC2, E2F8, ISG15, SACK1G

Column: peerj-08-8371-s007.xlsx-Table_S6-Unnamed_53
Genes (50): UHRF1, DTL, SOD2, NFKBIZ, TMPO, TNFSF10, ATF3, NR4A1, CSF2, CBLN1, CCDC8, TYMS, MACROH2A2, TREX1, CREBRF, CSRNP1, BDKRB2, NR4A2, NR1D1, XRCC2, PBK, BCL2L11, SPDL1, PTCH1, ID1, PTAFR, DYRK3, HELLS, SOX9, PPL, EDN1, HMGB2, HES1, DNA2, PER1, IRS2, BIRC5, MAFF, CDCA5, CXCL8, EXO1, TRIM21, POLE, NUCKS1, PADI2, CHAC1, CDCA7, NOCT, SLITRK2, KNTC1

Column: peerj-08-8371-s007.xlsx-Table_S6-Unnamed_54
Genes (49): NFKBIZ, MMP3, CCR7, ANG, BDKRB2, PASK, NUCKS1, CSRNP1, TLR2, ABL2, CENPA, MAD2L1, MT1A, E2F8, CD34, TUBB4A, CCDC8, ADRA2A, ID1, STMN1, POLQ, IRF7, AURKB, CXCL8, KIF20B, BATF2, DEDD2, NEK2, TRIP13, BCL2L11, MCM2, CCNB3, CDCA7, ZC3H12A, HTR2A, PTCHD1, ATF3, HMGB2, TNFSF10, NR4A2, SOX9, CDCA8, OAS2, PTCH1, BIRC5, DTL, HES1, DUSP16, NOCT

Column: peerj-08-8371-s007.xlsx-Table_S6-Unnamed_55
Genes (51): IRF7, CDCA7, EDN1, GDF6, OAS2, HTR2A, DUSP16, ZC3H12A, CCDC8, PKMYT1, TRIP13, MKI67, DTL, NUCKS1, EXO1, NR4A2, FOSB, BCL2L11, RNF19B, NEK2, AURKB, UHRF1, TOP2A, SQSTM1, PADI2, RMI2, PTCH1, CENPE, SFRP2, TRIB1, CDCA5, CREBRF, CCNB3, CSF2, TREX1, NR4A1, IRS2, KNTC1, CDC45, LAMC2, MACROH2A2, DTX3L, ANKRD1, DEPDC1, TLR2, IL1A, PASK, CD34, NUPR1, NR1D1, ASF1B

Column: peerj-08-8371-s007.xlsx-Table_S6-Unnamed_56
Genes (44): SESN2, CXCR4, EDNRA, IRF7, BCL2L11, NUCKS1, HES1, NR1D1, BIRC5, FOXS1, SQSTM1, CDCA7, ABL2, KCNIP3, SFRP2, CREBRF, SOD2, SOX9, PTCH1, DUSP16, TMPO, MCM2, CCL3L1, IRF1, PKMYT1, EDN1, MAD2L1, ATF3, DYRK3, NFKBIZ, E2F8, CSRNP1, PLK1, MCM7, SVIP, HJURP, CDC45, MACROH2A2, HELLS, CSF2, ZC3H12A, GDF6, DLL1, ABTB2

Column: peerj-08-8371-s007.xlsx-Table_S6-Unnamed_57
Genes (45): PER1, FOSB, NOCT, IRF1, ARID5A, ZC3H12A, EDN1, DTX3L, CENPA, NR4A1, TYMS, NEK2, MAD2L1, IRS2, BIRC5, NR4A2, TRIB1, DEPDC1, KNTC1, TREX1, PASK, CSF2, TRIM21, UBN2, EDNRA, NR1D1, NLRC5, LMNB1, BBS7, SESN2, MST1R, POLQ, EXO1, ARID5B, PTCH1, NUCKS1, CCR7, PADI2, FOXS1, E2F8, SOX9, STMN1, IRF7, NFKBIZ, WNT7B

Column: peerj-08-8371-s007.xlsx-Table_S6-Unnamed_58
Genes (44): GDF6, TOP2A, FOXS1, UHRF1, GEN1, IFIH1, SCARF1, TMOD1, ARID5B, BBS7, RND1, ID1, MMP3, ZC3H12A, NR4A1, TRIB1, TRIM21, ANLN, CD34, SEMA4D, CREBRF, HES1, PADI2, CEMIP, SESN2, DNA2, SOD2, CENPA, NUPR1, PTCH1, AURKB, CCNB3, KNTC1, MCM2, DLL1, ABL2, CDCA7, SACK1G, NR4A2, CDCA5, IRF1, NFKBIZ, PLK1, MACROH2A2

Column: peerj-08-8371-s007.xlsx-Table_S6-Unnamed_59
Genes (42): CCL3L1, SNAP25, TRIB1, DYNC1I1, ISG15, NLRC5, PFKFB3, SQSTM1, EDN1, MYBL1, MCM7, SEMA4D, CREBRF, CENPE, BIRC5, MACROD1, CCNB1, NUCKS1, RNF19B, IFIH1, DNA2, SOX9, NFIL3, CCL20, IRF7, WNT7B, ZC3H12A, RSAD2, MACROH2A2, KNTC1, IL11, SESN2, PTCH1, PPIF, STMN1, HJURP, MAD2L1, DEDD2, MMP3, DTX3L, ATF3, HES1

Column: peerj-08-8371-s007.xlsx-Table_S6-Unnamed_60
Genes (42): NLRC5, PPIF, BATF2, PER1, DLL1, NFIL3, UBN2, DUSP16, CDCA5, CHAC1, DOK2, DTL, CSF2, SH3PXD2B, IL11, LAMC2, ACTA2, ISG15, TRIB1, E2F8, ID1, BDKRB2, SGO1, CD34, RNF213, CCR7, AURKB, NFKBIZ, IRF1, ATF3, DHX58, HES1, RASL11B, AMPD3, ZBTB5, MACROH2A2, XRCC2, PADI2, CCL20, NR4A1, BIRC5, ABTB2
